Paper: PMC12181279 (part 2 of 2)
Gene lists read by software from the paper's tables and supplementary files (Rummagene). Names were converted to human gene symbols, whatever the organism studied; row order is not kept.

Column: 41467_2025_60693_MOESM8_ESM.xlsx-cluster4-gene
Genes (2463): AASS ABCA1 ABCB7 ABCC1 ABCG2 ABHD17B ABHD17C ABI1 ABI2 ABLIM1 ABRACL ABRAXAS1 ABTB3 ACAP2 ACBD3 ACP5 ACTB ACTG1 ACTN1 ACTN3 ACTR2 ACVR2A ACVR2B ACY1 ADA2 ADAM10 ADAM19 ADAM20 ADAM28 ADAMTS19 ADAMTS20 ADAMTS7 ADAR ADARB2 ADCK1 ADCY1 ADCY5 ADGB ADGRA2 ADGRA3 ADGRE5 ADGRL2 ADGRV1 ADH5 ADIRF ADNP ADORA1 ADRA2A AFF1 AFF2 AFF4 AGAP1 AGAP9 AGL AGMO AGPAT3 AGPS AGTR2 AHDC1 AJUBA AK3 AKAP13 AKAP9 AKIRIN2 AKR1C1 ALCAM ALKAL2 ALX4 AMD1 AMER1 AMOT ANGPT1 ANGPT4 ANGPTL1 ANGPTL4 ANK1 ANKH ANKMY2 ANKRD10 ANKRD13B ANKRD13C ANKRD16 ANKRD17 ANKRD18B ANKRD2 ANKRD28 ANKRD44 ANKRD49 ANKRD50 ANKRD6 ANKS1A ANOS1 ANP32A ANPEP ANTXR1 AP1G1 AP5B1 APBA2 APC APEX1 API5 AQP9 ARAP2 ARB2A ARCN1 ARF4 ARF5 ARFGEF1 ARHGAP20 ARHGAP29 ARHGAP31 ARHGAP32 ARHGAP35 ARHGAP6 ARHGEF11 ARHGEF17 ARHGEF25 ARHGEF26 ARHGEF3 ARHGEF7 ARID1A ARID1B ARID2 ARID3B ARID4B ARID5A ARIH1 ARK2C ARL15 ARL4C ARMC9 ARMCX3 ARMH1 ARMH3 ARMH4 ARNT ARPC1B ARPC4 ARRDC3 ARSG ARVCF ASAP1 ASAP2 ASB8 ASL ASTN1 ASXL2 ATAD2B ATAT1 ATF4 ATF6 ATG12 ATG14 ATG4A ATG7 ATL1 ATMIN ATOSA ATOX1 ATP10D ATP11C ATP1A2 ATP2B1 ATP2B2 ATP2B4 ATP5F1A ATP5F1B ATP5F1D ATP5F1E ATP5IF1 ATP5MC2 ATP5ME ATP5MF ATP5MG ATP5MJ ATP5MK ATP5PB ATP5PF ATP5PO ATP6V0A1 ATP6V0A4 ATP6V1B2 ATP6V1F ATP6V1H ATP7A ATP9A ATRNL1 ATRX ATXN7L3B AVEN AVIL AXL B3GALT1 B3GLCT BAALC BABAM2 BACE2 BACH1 BACH2 BARX2 BASP1 BAZ2B BBC3 BBS10 BBS12 BBS4 BCL11A BCL2 BCL2L11 BCL2L13 BCL2L15 BCL7A BCL9 BDNF BEND3 BEND7 BET1 BEX2 BEX4 BFAR BGN BICRAL BID BIRC6 BIVM BLCAP BLMH BLOC1S1 BLOC1S3 BLOC1S6 BMF BMP2 BMPR1A BMPR1B BMPR2 BMS1 BNC2 BOC BOD1L1 BPTF BRAF BRAP BRWD1 BSN BTBD1 BTBD7 BTD BTF3 BTF3L4 BZW2 C1GALT1 CA14 CAB39L CABLES1 CADM1 CADM4 CALCOCO2 CALD1 CALN1 CAMK1D CAMSAP2 CAPRIN1 CARM1 CARMIL1 CASD1 CASK CASP2 CAST CAV1 CAVIN4 CBX2 CCAR1 CCDC102B CCDC107 CCDC121 CCDC125 CCDC136 CCDC146 CCDC179 CCDC198 CCDC200 CCDC33 CCDC34 CCDC88A CCDC88C CCDC93 CCN1 CCN4 CCN5 CCNB1IP1 CCNB3 CCND2 CCNG2 CCNI CCNJ CCNJL CCNY CCT2 CCT8 CD101 CD24 CD274 CD44 CD58 CD63 CD70 CD81 CD83 CDC14B CDC42BPA CDC50B CDH11 CDH2 CDH24 CDK12 CDK13 CDK14 CDK17 CDK19 CDK8 CDKAL1 CDNF CDX2 CEACAM8 CEBPD CEBPZOS CECR2 CELF2 CEP170 CFAP300 CFAP47 CHCHD6 CHD1 CHD3 CHD7 CHD8 CHD9 CHIC2 CHML CHMP1B CHMP2A CHMP2B CHMP4B CHN1 CHP1 CHRM5 CHRNA3 CHRNB4 CHTF8 CIRSR CITED2 CITED4 CKB CLCN4 CLDN11 CLDN14 CLHC1 CLIC1 CLIC4 CLIP1 CLIP2 CLMP CLOCK CLP1 CLPX CLSTN1 CLTA CLVS1 CMBL CMTM3 CMTM8 CNKSR2 CNKSR3 CNN2 CNN3 CNNM2 CNOT1 CNOT2 CNOT8 CNPY2 CNR1 CNST CNTN3 CNTN5 CNTN6 CNTNAP3 CNTNAP3B CNTNAP5 COG5 COL13A1 COL18A1 COL1A2 COL23A1 COL26A1 COL4A1 COL4A2 COL4A5 COL5A1 COL5A2 COL6A3 COLEC12 COMMD1 COMMD3 COPS2 COPS4 COPS5 COPS9 COX11 COX18 COX20 COX4I1 COX5B COX6A1 COX6B1 COX6C COX7A2 COX7A2L COX7B COX7C COXFA4 COXFA4L2 CPA6 CPD CPEB2 CPEB3 CPNE3 CPNE8 CPSF2 CPVL CRACD CRAMP1 CRBN CREB1 CREB3L2 CRTAP CSDE1 CSF1R CSF2RA CSMD2 CSNK1A1 CSNK1G3 CSRNP1 CSRNP3 CTDSP2 CTHRC1 CTNNA1 CTNNAL1 CTNNB1 CTNND1 CTPS2 CTSA CTSC CTSK CTTNBP2NL CUEDC2 CUL2 CUL4B CUTA CUX1 CWC22 CWC27 CXXC4 CYBA CYBC1 CYFIP1 CYP26A1 CYP27C1 CYRIB DAAM1 DAAM2 DACH1 DACH2 DACT1 DACT2 DACT3 DCAF13 DCAF5 DCAF6 DCBLD2 DCDC2B DCHS1 DCLK2 DCUN1D1 DDAH1 DDAH2 DDHD1 DDIT4 DDR2 DDX25 DDX6 DDX60 DECR1 DENND11 DENND2A DENND2B DENND3 DENND4A DEPTOR DFFB DGKI DHRS7 DHTKD1 DHX29 DHX30 DHX33 DHX36 DHX8 DIP2A DIP2B DIS3L2 DISC1 DISP3 DKK2 DLG1 DLGAP4 DLL3 DMAC1 DMAP1 DMRTA1 DMXL1 DNAAF11 DNAH3 DNAH5 DNAJB14 DNAJC12 DNAJC13 DNAJC2 DNER DNM1 DNM3 DNMBP DOCK1 DOCK5 DOK5 DOP1A DOP1B DPH6 DPM3 DPY19L2 DPYSL2 DPYSL4 DTNB DTNBP1 DTX2 DUSP11 DUSP4 DUSP6 DUSP7 DYNC1H1 DYNC1I2 DYNC2H1 DYNC2I1 DYRK1B DYRK2 DZIP1 EAPP EARS2 EBF2 EBF3 EBPL ECD ECHDC1 ECSIT EDA EDA2R EDEM3 EDF1 EDIL3 EDNRA EEF1B2 EFCAB10 EFNA5 EFNB2 EFS EGR1 EGR2 EHBP1L1 EIF2A EIF2B5 EIF2S3 EIF3E EIF3F EIF3G EIF3H EIF3K EIF3L EIF4B EIF4ENIF1 EIF4G3 ELF1 ELF2 ELFN1 ELK3 ELL2 ELMO1 ELN ELOB ELOVL4 EMC4 EML4 ENAH ENO3 ENOX2 ENPP2 ENTREP2 EP300 EPB41 EPB41L2 EPB41L3 EPB41L4B EPC1 EPC2 EPHA1 EPHA3 EPHB4 EPOP EPS8L1 ERBIN ERC2 ERCC4 ERCC8 ERGIC3 ERICH1 ERMP1 ERRFI1 ETFA ETHE1 ETS1 ETV3 EVI5L EXOC1 EXOC1L EXOC2 EXOC5 EXT2 EYA2 EYA3 F2R FAH FAM110B FAM110D FAM114A2 FAM117B FAM131B FAM169A FAM171A1 FAM204A FAM217B FAM222A FAM222B FAM43A FAM53B FAM53C FAP FARP1 FAT1 FAU FAXDC2 FBL FBN1 FBN2 FBXL17 FBXL20 FBXL7 FBXO28 FBXO36 FBXO38 FBXO7 FBXW11 FBXW7 FCHO2 FDX1 FGD4 FGD6 FGF10 FGF18 FGF20 FGFR1 FHIP1A FHL1 FHL3 FHOD1 FHOD3 FIGN FIGNL2 FJX1 FKBP7 FKTN FLI1 FLNB FLRT3 FMN1 FMN2 FMNL2 FMNL3 FMOD FMR1 FN1 FNBP1 FNBP1L FNDC1 FNDC3A FOS FOXC1 FOXC2 FOXD1 FOXD2 FOXN3 FOXP4 FRAS1 FRAT2 FRG1 FRMD4A FRMD4B FRMD6 FRRS1L FRS2 FRYL FSCN1 FSTL1 FTL FTO FTSJ3 FUCA1 FUT8 FYB2 FYCO1 FYN FZD1 FZD2 FZD3 FZD8 GAB1 GABRA2 GADD45A GADD45G GALK2 GALNT10 GALNT11 GALNT5 GALNT7 GARIN1A GAS1 GAS2 GATB GCAT GCGR GCNA GCNT4 GDF11 GDI2 GDPD1 GEMIN5 GEMIN8 GFRA2 GHITM GIGYF2 GIPR GJA1 GJA5 GJC2 GK5 GLCCI1 GLI3 GLIPR1L2 GLIS2 GLMN GLRX GLS GLT8D2 GLTP GLYCTK GM2A GMDS GMIP GNAL GNAQ GNAS GNG11 GNG5 GNG8 GNGT2 GNL3L GOLGA2 GOLGA4 GOLGB1 GOLM2 GOLPH3 GPAT3 GPATCH2 GPATCH8 GPBP1L1 GPC2 GPC4 GPC6 GPCPD1 GPHN GPHRA GPI GPLD1 GPM6A GPM6B GPR135 GPR155 GPR161 GPR183 GPSM3 GPT2 GPX1 GPX3 GRAMD1A GRAMD1B GRAPL GRB2 GREB1 GREM1 GRIA3 GRIK1 GRK5 GSDME GSK3B GSTA4 GTF2F2 GTF2I GTF3C2 GTF3C3 GTF3C6 GUCA1B GUF1 GYG1 GYPC H2AC25 H2AC6 H2BC21 H2BC5 H2BC6 H2BC8 H3-3A HACE1 HADHA HAPLN3 HAUS1 HBP1 HCLS1 HCN4 HDAC2 HDAC7 HDAC9 HDDC2 HDX HEATR5A HEBP2 HECTD1 HECTD2 HECTD4 HEG1 HELZ HERC1 HERPUD1 HES7 HEXA HEXB HEY2 HEYL HHAT HHIP HHIPL1 HHLA2 HIBCH HIC1 HIGD2A HINT1 HIVEP2 HK2 HMCN1 HMGA1 HMGXB3 HNMT HNRNPA1 HNRNPA1L3 HNRNPA3 HNRNPC HNRNPH1 HNRNPK HNRNPLL HNRNPM HOMER3 HOMEZ HOOK3 HOXA10 HOXA7 HOXA9 HOXB3 HOXB4 HOXB7 HOXB8 HOXB9 HOXC10 HOXD3 HOXD4 HOXD8 HOXD9 HS6ST2 HSD11B2 HSD17B10 HSD17B14 HSPB8 HSPBAP1 HTR2C HUNK HYCC1 HYI ICA1 ICE2 ID2 IDE IDH3B IDNK IER2 IER5L IFFO2 IFITM2 IFITM3 IFTAP IGBP1 IGDCC4 IGF2BP1 IGF2R IGFBP2 IGFBP5 IGLON5 IGSF1 IGSF3 IK IKBKE IL13 IL13RA1 IL17RD IL20RB IL7 ILK INA INAVA INHBE INKA1 INKA2 INPP4B INSIG2 INSL6 INSR INSYN2A INTS4 INTS6 INTS9 INTU INVS IP6K2 IPMK IPO8 IQGAP2 IQSEC2 IRF2 IRF2BP2 IRS4 ISG15 ISY1-RAB43 ITGA10 ITGA5 ITGA9 ITGB1 ITIH2 ITPKB ITPR2 ITPRID1 ITSN2 JADE3 JAK2 JAKMIP2 JMY JUN JUNB KALRN KANK1 KANK3 KANK4 KANSL1 KAT2B KATNBL1 KAZALD1 KAZN KBTBD11 KCND2 KCNE5 KCNK1 KCNK7 KCNMB4 KCNN3 KCNQ1 KCNS3 KCNT2 KCTD1 KCTD10 KCTD20 KCTD6 KDM1A KDM1B KDM4A KDM5B KDM5C KDM6B KDM7A KHDC3L KHDRBS1 KHDRBS2 KIDINS220 KIF13A KIF16B KIF2A KIT KLF3 KLF9 KLHDC10 KLHL13 KLHL20 KLHL24 KLHL29 KLHL4 KLHL5 KLHL8 KMT2E KRABD5 KRCC1 L3HYPDH L3MBTL3 LAMA1 LAMA5 LAMB1 LAMC1 LAP3 LARS1 LATS1 LATS2 LAYN LDAF1 LDHB LEF1 LEFTY2 LETMD1 LFNG LGALS1 LGALS8 LGI1 LGR4 LHCGR LHFPL2 LIFR LIMA1 LIMD1 LIN28B LIPE LITAF LIX1L LMNA LMO2 LMOD1 LNPEP LOC102724023 LONP2 LOX LOXL1 LOXL2 LPAR6 LPCAT4 LPP LRBA LRCH2 LRCH4 LRFN5 LRIG1 LRIG3 LRMDA LRP1 LRP10 LRP4 LRP5 LRRC43 LRRC4C LRRC58 LRRC75A LRRC8A LRRC8C LRRC8D LRRFIP1 LRRN1 LRRTM4 LSM14A LTO1 LY86 LYN LYPLA1 LYPLA2 MAB21L1 MACF1 MACIR MACO1 MAF MAGED2 MAGED4 MAIP1 MAML2 MAML3 MAN1A1 MAN1A2 MAN2A1 MAN2C1 MAP1LC3B2 MAP2K5 MAP2K6 MAP3K15 MAP3K20 MAP3K4 MAP4K3 MAP4K4 MAPK4 MAPRE2 MARCHF11 MARCHF2 MARCHF6 MARCHF9 MARCKS MARK1 MARK3 MARVELD1 MAST4 MAT2B MAU2 MAX MB21D2 MBD5 MBNL1 MBNL2 MCCC2 MCL1 MCM9 MCOLN2 MCOLN3 MCTP1 MDFI MDGA1 MDM2 MECOM MED1 MED13L MED15 MED23 MED28 MED29 MED6 MEGF10 MEIS1 MEOX1 MEOX2 MET METAP2 METTL9 MEX3A MEX3C MFAP3 MFAP3L MFF MFSD2B MGAT4A MGAT5 MICOS10 MID1 MIDN MILR1 MINAR2 MKLN1 MKNK2 MKX MLLT10 MLLT6 MME MMP11 MMP14 MMP16 MMP19 MMP2 MMP28 MN1 MNAT1 MOB3B MOCS1 MON2 MORC4 MOSPD3 MOXD1 MPHOSPH10 MPHOSPH8 MPP7 MPPED2 MPRIP MRC2 MRFAP1 MRI1 MRPL10 MRPL16 MRPL30 MRPL32 MRPL45 MRPL47 MRPL52 MRPS18A MRPS21 MRPS27 MRPS31 MRRF MRTFB MSH3 MSTN MT-ATP6 MT-ATP8 MT-ND3 MT-ND6 MTCH1 MTF2 MTFR1 MTG1 MTHFD2L MTIF2 MTIF3 MTMR12 MTMR14 MTMR2 MTRES1 MTREX MXD4 MXI1 MXRA5 MXRA7 MXRA8 MYBL1 MYCN MYD88 MYG1 MYH10 MYH15 MYL5 MYL6B MYLIP MYO10 MYO18A MYO1E MYO1F MYO6 MYO7A MYOF N4BP2 NAA16 NAA30 NAA38 NAA60 NAB1 NAGLU NAIP NANOG NAP1L1 NAV1 NBEA NBL1 NBPF15 NBR1 NCBP2 NCK1 NCKAP1L NCKAP5L NCOA1 NCOA3 NCOR1 NDFIP2 NDRG1 NDST1 NDST2 NDUFA1 NDUFA11 NDUFA2 NDUFA3 NDUFB1 NDUFB11 NDUFB4 NDUFB5 NDUFB8 NDUFS2 NDUFS5 NDUFV2 NEFL NEFM NEK10 NEK6 NEMF NENF NEO1 NES NEU4 NEURL2 NEXMIF NEXN NF1 NF2 NFATC3 NFIB NFYA NGF NGFR NGLY1 NHERF2 NHLH2 NHSL2 NIBAN1 NID1 NID2 NIN NIPA1 NIPAL3 NIPBL NKAIN1 NKAIN2 NKAIN3 NKAPD1 NKIRAS1 NKX6-1 NLGN4X NLK NMNAT3 NMU NNT NOA1 NOCT NOD1 NONO NOP53 NPEPPS NPFFR1 NPFFR2 NPTN NR1D2 NR2C1 NR2F1 NR3C1 NR6A1 NRCAM NREP NRG1 NRIP1 NRN1 NRP1 NSA2 NSMAF NSRP1 NSUN3 NTF3 NTN1 NTNG2 NTRK3 NUDT11 NUDT3 NUDT4 NUFIP2 NUMB NXPH4 OAF OCIAD2 OCLN ODAD2 OGT OLA1 OLFM2 OLFML3 OMG OPA1 OPCML OPHN1 OR2B6 OR4D9 ORC2 OSBPL10 OSBPL8 OSCAR OSMR OST4 OTOA OTOR OTUD3 OTULINL OXA1L P2RX3 P2RY1 P3H1 PABPC1 PACC1 PACSIN2 PAG1 PAK2 PAK3 PALLD PALM2AKAP2 PAM PAMR1 PAN3 PAPOLG PARD3 PARD3B PARP1 PARP8 PATE2 PAX1 PAX3 PAX9 PBXIP1 PCBP4 PCCA PCDH18 PCDH19 PCDHA10 PCDHA12 PCDHA8 PCDHB10 PCDHB13 PCDHB14 PCDHGA9 PCDHGB6 PCGF2 PCGF3 PCMTD1 PCMTD2 PCOLCE PCSK5 PCSK7 PDCD1LG2 PDCD2 PDCD4 PDCL2 PDE1C PDE3B PDE7A PDGFRB PDHB PDHX PDK4 PDLIM4 PDLIM5 PDSS2 PDZD2 PDZD9 PDZRN3 PEBP1 PEG10 PERP PET100 PEX13 PEX2 PEX26 PFDN4 PFDN5 PFKFB1 PGBD2 PGBD4 PGF PGM2L1 PGPEP1 PHACTR4 PHEX PHF2 PHF20L1 PHF21A PHF6 PHF7 PHGDH PHLDA1 PHLDB1 PHLDB2 PI4K2A PI4KA PI4KB PIAS4 PIBF1 PIK3C2B PIK3C3 PIK3CB PIK3IP1 PIK3R1 PIK3R3 PIN4 PIP4K2B PIP5K1B PITPNC1 PJA2 PKD1L1 PKD2 PKDCC PKN1 PKN2 PKNOX2 PLAC8L1 PLCB4 PLCXD2 PLEKHA2 PLEKHA8 PLEKHG2 PLEKHG3 PLEKHH1 PLEKHM1 PLEKHM3 PLEKHO1 PLPP3 PLPP4 PLPP5 PLPP6 PLPPR5 PLS3 PLXNA1 PLXNA2 PLXND1 PMEL PMPCB PNPT1 PNRC1 PNRC2 POC1B PODN PODXL2 POLB POLR1D POLR3D POMT1 POP1 POU2F1 POU2F3 POU5F2 PPA1 PPARA PPARGC1A PPFIBP2 PPIL3 PPIP5K2 PPM1H PPM1K PPP1R13B PPP1R14A PPP1R14C PPP1R17 PPP1R36 PPP1R3D PPP1R9A PPP1R9B PPP2R1B PPP2R5A PPP4R3B PRDM1 PRDM10 PRDX2 PREP PREX1 PREX2 PRICKLE1 PRKAA2 PRKAB2 PRKACB PRKCH PRKD1 PRKD2 PRKD3 PRKG2 PRKRIP1 PRKX PRL PROS1 PROSER1 PROX1 PRPF38B PRR12 PRR14L PRSS3 PRSS48 PRTG PSAT1 PSD3 PSMA1 PSMA6 PSMB4 PSMB6 PSMB7 PSMD4 PSME4 PSMG2 PSTPIP1 PTBP3 PTCH1 PTCHD4 PTEN PTGDR2 PTGFRN PTN PTPN12 PTPN14 PTPN21 PTPN3 PTPN5 PTPRD PTPRG PTPRK PTRHD1 PUM1 PUS3 PYGL PYGO1 QARS1 QKI QRSL1 QSER1 QTGAL QTMAN R3HCC1L RAB11A RAB14 RAB28 RAB37 RAB3IL1 RAB40B RAB42 RAB9B RABGAP1L RACK1 RAD54L2 RAI14 RALGAPA2 RALGAPB RALGDS RALGPS2 RAMP2 RANBP10 RANBP6 RANBP9 RAP1GDS1 RAP2C RAPGEF1 RAPGEF2 RAPH1 RARRES2 RASA1 RASSF3 RAVER2 RB1CC1 RBFOX2 RBIS RBM26 RBM3 RBM4 RBM41 RBM42 RBMS2 RBMX RBP1 RBPJ RC3H1 RCBTB1 RCC2 RDH10 RDX REC114 RECK REEP5 RELN REST RETREG1 REV3L RFTN2 RFX3 RFX5 RGL1 RGMA RGMB RGS10 RHOB RHOD RHOH RHOT1 RIC1 RIC3 RIDA RIMS1 RIN2 RIN3 RIPOR1 RLIM RMND5A RNASET2 RND3 RNF103-CHMP3 RNF123 RNF13 RNF130 RNF146 RNF169 RNF180 RNF2 RNF20 RNF217 RNF220 RNF24 RNF38 RNF44 ROMO1 ROR1 ROR2 RORA RP9 RPAIN RPAP2 RPH3AL RPL10 RPL11 RPL13 RPL13A RPL14 RPL15 RPL17 RPL18A RPL19 RPL21 RPL22 RPL23 RPL23A RPL24 RPL26 RPL27 RPL27A RPL28 RPL29 RPL3 RPL30 RPL31 RPL32 RPL34 RPL35 RPL35A RPL36 RPL37 RPL37A RPL38 RPL4 RPL41 RPL6 RPL7 RPL7A RPL9 RPLP0 RPLP1 RPLP2 RPRD2 RPS10 RPS11 RPS12 RPS13 RPS14 RPS15 RPS15A RPS16 RPS17 RPS18 RPS19 RPS2 RPS20 RPS21 RPS23 RPS24 RPS25 RPS26 RPS27 RPS27A RPS27L RPS28 RPS29 RPS3A RPS6 RPS6KA2 RPS6KA3 RPS6KC1 RPS8 RPS9 RPSA RPTOR RRAGB RRAGD RSL1D1 RSL24D1 RSPH6A RSPO3 RSPRY1 RTCA RTF1 RTKN RTN4RL1 RTRAF RUNX1T1 RWDD1 RYR3 S100A10 S100A11 S100G S1PR2 S1PR3 SACS SALL4 SAMD4A SAMD5 SARS1 SASH1 SAT1 SBF2 SBK1 SBNO1 SCAF11 SCAF8 SCD5 SCFD1 SCML2 SCP2 SCUBE1 SCX SDC2 SDC3 SDCBP SDCCAG8 SDHAF1 SEC22B SEC24A SEC24C SEC24D SEC31B SEC61G SEC63 SELENOH SELENON SEMA3D SEMA3E SEMA3F SEMA4D SEMA5A SEMA6A SEMA6C SEPTIN11 SEPTIN6 SERBP1 SERF2 SERGEF SERINC1 SERINC2 SERP1 SERPINE2 SERPINE3 SERPINF1 SERTAD4 SESN2 SESN3 SETBP1 SETD1B SETD5 SETD7 SEZ6L2 SF3B1 SFMBT2 SFRP2 SFT2D2 SFTPD SGCE SGIP1 SGMS1 SH2D3C SH3BGRL SH3BGRL3 SH3D19 SH3RF1 SH3RF2 SH3YL1 SHISA2 SHOC2 SHROOM3 SIAH3 SIK2 SIKE1 SIM1 SIRT6 SIX1 SIX4 SLAIN1 SLAIN2 SLC10A7 SLC12A8 SLC16A1 SLC16A2 SLC19A2 SLC1A2 SLC1A6 SLC22A15 SLC22A23 SLC25A13 SLC25A18 SLC25A21 SLC25A29 SLC25A3 SLC25A51 SLC29A1 SLC30A7 SLC35D2 SLC35E2B SLC35F3 SLC37A1 SLC38A1 SLC38A2 SLC38A4 SLC38A6 SLC38A7 SLC38A9 SLC39A5 SLC43A2 SLC44A1 SLC45A4 SLC48A1 SLC49A4 SLC4A7 SLC6A16 SLC6A6 SLC6A9 SLC8A3 SLC9A7 SLCO2A1 SLCO3A1 SLCO5A1 SLFN5 SLIRP SLMAP SLTM SLU7 SMAD1 SMAD5 SMAP1 SMARCAD1 SMARCC1 SMARCD1 SMIM26 SMIM35 SMOC1 SMOC2 SMOX SMPDL3A SMYD3 SNAI1 SNED1 SNF8 SNRPB2 SNRPD2 SNRPE SNX1 SNX13 SNX19 SNX29 SNX30 SNX32 SOBP SOCS2 SON SORCS2 SORL1 SOS1 SOX11 SOX4 SOX5 SP140L SP8 SP9 SPAG9 SPATA12 SPATA2L SPDEF SPESP1 SPG21 SPHK2 SPIDR SPIN1 SPIN2B SPIN3 SPIN4 SPINT2 SPPL3 SPRED1 SPRED2 SPRY2 SPSB3 SPTBN2 SPTLC1 SPX SRFBP1 SRGAP3 SRP14 SRP72 SRPX2 SSBP1 SSBP2 SSBP3 SSR2 SSR4 ST20-MTHFS ST8SIA1 ST8SIA4 STAG1 STAG2 STAM2 STAMBPL1 STAT1 STAT3 STAT5A STAT5B STAU1 STAU2 STC1 STC2 STK10 STK26 STK33 STK39 STOX2 STRA6 STRN3 STT3B STX12 STX6 STX8 STXBP5 STYXL1 SUDS3 SULF1 SULF2 SUMF1 SUPT20H SUPT4H1 SV2A SVIL SYDE2 SYF2 SYNC SYT6 SYTL4 TAC1 TACC2 TAF1 TAF11 TAF1D TAF9B TANC1 TANC2 TAOK1 TASP1 TAX1BP3 TBC1D15 TBC1D22A TBC1D3 TBC1D32 TBC1D5 TBC1D9 TBCC TBCEL TBCK TBL1X TBX1 TCAF1 TCEAL4 TCEAL5 TCEAL7 TCEAL8 TCERG1L TCF12 TCF15 TCF3 TCF4 TCF7L1 TCF7L2 TDRD5 TEAD2 TEAD3 TENM2 TENM3 TENT2 TERF1 TES TET1 TET2 TET3 TFAP4 TFCP2 TFDP2 TFF3 TFPI2 TGFB3 TGFBI TGFBR1 TGFBRAP1 TGIF1 TGS1 THAP2 THBS1 THOC5 TIAM1 TIMM13 TIMM8B TIMP3 TINCR TLE3 TLE5 TLK2 TLN2 TM9SF4 TMA16 TMA7 TMC8 TMEM101 TMEM108 TMEM119 TMEM121B TMEM131 TMEM131L TMEM144 TMEM150C TMEM154 TMEM161B TMEM165 TMEM168 TMEM169 TMEM181 TMEM182 TMEM183A TMEM184C TMEM204 TMEM213 TMEM256 TMEM258 TMEM35A TMEM39A TMEM47 TMEM63A TMEM65 TMEM82 TMEM88 TMPRSS2 TMSB10 TMTC2 TNFAIP6 TNFRSF21 TNKS TNKS2 TNRC6A TNRC6B TNS1 TNS2 TNS3 TOB1 TOMM20 TOMM22 TOMM7 TOP1 TOP2B TOP3B TP53 TP53BP2 TP53I3 TP53INP1 TPM2 TPM4 TRAK1 TRAPPC2 TRAPPC8 TRAPPC9 TRIB1 TRIB2 TRIM13 TRIM16 TRIM27 TRIM33 TRIM45 TRIM62 TRIM71 TRIM9 TRIO TRIP12 TRIP6 TRMT1L TRMT9B TRO TRPC4AP TRPS1 TRPV6 TRUB1 TSC22D1 TSC22D2 TSC22D3 TSC22D4 TSHZ2 TSPAN11 TSPAN12 TSPAN13 TSPAN18 TSPAN3 TSPAN5 TSPAN6 TSPAN9 TSPYL2 TSPYL4 TTC21B TTC23 TTC28 TTC29 TTC3 TTC33 TTC36 TTC39C TTF1 TUBD1 TUBGCP2 TUBGCP4 TUFM TULP4 TUT1 TUT4 TUT7 TWF1 TWIST1 TWIST2 TXN2 TXNDC17 TXNDC5 TXNIP TXNL1 TYW1 TZMP1 U2AF1 UBA1 UBA3 UBA52 UBB UBE2D1 UBE2E1 UBE2E2 UBE2G1 UBE2H UBE2K UBE2L6 UBE2Q2 UBE2R2 UBL5 UBN2 UBQLN1 UBR5 UBTD2 UBXN1 UBXN11 UBXN4 UFC1 UFSP1 UGT3A1 ULK1 UNCX UPRT UQCC5 UQCR11 UQCRB UQCRH UQCRQ USE1 USF1 USO1 USP15 USP16 USP22 USP24 USP25 USP3 USP33 USP34 USP38 USP4 USP46 USP49 USP6NL UST VAC14 VANGL2 VASH2 VCAN VEGFD VGLL4 VLDLR VMA12 VPS13A VPS13C VPS26A VPS35L VPS37D VPS39 VPS50 VPS51 VWA8 VWCE WASHC2A WASHC2C WASL WBP1 WBP1L WDFY2 WDFY3 WDR13 WDR3 WDR33 WDR55 WDR70 WDR74 WDR86 WDTC1 WIPF1 WIPF3 WLS WNT11 WNT5A WWOX XKR8 XPR1 XRN1 XRN2 XYLT2 YAP1 YBEY YBX3 YES1 YPEL1 YTHDC1 ZAN ZBBX ZBED3 ZBTB1 ZBTB10 ZBTB7B ZC2HC1A ZC3H12C ZC3H13 ZC3H14 ZC3HAV1 ZC4H2 ZCCHC18 ZCCHC24 ZDBF2 ZDHHC12 ZEB1 ZFAND1 ZFAND3 ZFAND6 ZFC3H1 ZFHX3 ZFHX4 ZFP14 ZFP36L2 ZFYVE16 ZFYVE9 ZIC3 ZKSCAN1 ZKSCAN4 ZMAT2 ZMYM4 ZNF106 ZNF124 ZNF138 ZNF143 ZNF148 ZNF195 ZNF205 ZNF213 ZNF219 ZNF254 ZNF267 ZNF280C ZNF292 ZNF3 ZNF33A ZNF35 ZNF362 ZNF391 ZNF420 ZNF426 ZNF428 ZNF43 ZNF431 ZNF441 ZNF454 ZNF462 ZNF48 ZNF483 ZNF493 ZNF503 ZNF511-PRAP1 ZNF513 ZNF516 ZNF521 ZNF561 ZNF573 ZNF579 ZNF583 ZNF599 ZNF607 ZNF608 ZNF609 ZNF638 ZNF654 ZNF655 ZNF669 ZNF675 ZNF680 ZNF69 ZNF696 ZNF697 ZNF703 ZNF704 ZNF711 ZNF714 ZNF737 ZNF738 ZNF74 ZNF764 ZNF776 ZNF780A ZNF791 ZNF799 ZNF813 ZNF827 ZNF839 ZNF843 ZNF860 ZNF879 ZNF91 ZNHIT1 ZNHIT3 ZNHIT6 ZNRF1 ZNRF2 ZRSR2 ZSCAN16 ZSCAN2 ZSCAN23 ZSCAN29 ZSCAN30 ZSCAN9 ZSWIM4 ZSWIM6 ZYG11B ZYX
